Gene lists read by software from the paper's tables and supplementary files (Rummagene). Names were converted to human gene symbols, whatever the organism studied; row order is not kept.

Genes (614): CD72 CD300LF CDKN3 CLTB CD6 CXCR6 DIAPH3 CREB3 DHRS7 CHDH CCR5 CUX2 CACNA1I CDT1 CD96 CHD9 COPB2 CCAR2 CDK5 IFT38 CCNG2 COX4I1 CDK1 DDIT3 CDCA8 BCL9 CBX5 BTRC CIITA COPS6 CDCA3 RHOC COG2 CD70 CDV3 CCR7 CASP4 CSGALNACT1 CCDC93 CCS CTR9 EMP1 CCT6B CRIP1 CDKN1B DNAJC28 ATF7 CD226 CDCA4 CINP CASP3 CHAF1B ATRN CCDC106 DSTN CRLS1 CHMP7 CLEC2B COPE CHST11 CEP164 CSNK1E CARHSP1 CLHC1 DTHD1 EHD4 CDCA5 CHIC2 CIPC CENPN CIRBP CITED2 CDK19 CRYZ CFAP97 CCDC88C CFAP54 CTSL CERK CD3E CSF2RB CMIP CDH1 CDC25C FIS1 CENPM CPT2 COMMD5 CENPF CYP27B1 CEP192 CHLSN CD28 CSTF2 CEP19 CSRNP1 DNAH17 CDK8 DCTN1 BPHL DNAL4 FAM227B CARD11 CENPB CNOT4 CEBPD CNNM3 CEP55 CDC16 CDC123 CHSY1 COL1A1 CCNL1 COMMD1 C19orf12 DDHD2 BET1 CACNA2D2 CNBP SETD6 CEP41 DDIT4 CCNC CLIP2 CCDC91 VMA22 CAP1 CAMK4 CES4A DLG3 CALR CD52 COL6A3 BNIP3L COX5A CCT5 CHFR CPEB1 CASP9 DBP CDS2 FBF1 COG4 CERS4 CCSAP CR2 HDIP1 C8orf33 DCUN1D2 CANT1 CEP350 CD47 CELA1 CHMP4B CD8A BCS1L CDC40 CYTIP CAD CTTN NDRG4 CD80 CDC42EP4 CCDC51 AZI2 DLGAP1 CDKN2C CTU1 GALNT8 CISH CHD2 CYP51A1 CKAP4 CKS1B CHI3L2 DEK DNAJA3 CCRL2 CLSTN1 ENSA CSNK1G2 CASC3 DCAF11 CENPC DCAF4 COQ10A CBX7 CAPN7 CIC CKLF HSD17B3 BLMH CNOT11 CEP170 GSTP1 CD81 CASP1 DLGAP5 GORASP2 RNF10 ATP8A1 DLG2 HACD1 ATP6V0E1 CXCR3 CCR1 CNDP2 CBR3 CISD1 CRISPLD2 CREB3L2 CLSPN COA1 CROT C16orf95 C2orf68 CLIC4 AKAP19 CENPL CD40 CD93 HDAC10 CCNY PPP2CA CPEB2 XTBD1 CENPH GAL3ST4 CD44 CGRRF1 CCDC69 CD36 CD200 CHERP CCT7 DAPK2 CD5 CYFIP2 CNNM4 CMKLR1 CDKN1C C1orf21 CCDC34 CD1D DHRS12 CDKN2A CLEC11A CYBRD1 CDR2 CUEDC2 CDC26 BSPRY BRI3BP EFNA1 CDC37L1 COMMD9 CHML DZANK1 CAB39 EPAS1 CBFA2T2 CDK9 CD55 CEMIP CDKN1A GCNT4 BIN2 COX17 RBPMS DDX51 CHCHD4 CTNNA1 DNM1L CEBPZ CHM SACK1G CCZ1 RAB11FIP4 CLASP2 EBAG9 FAM219B CTSW CTNNBIP1 CCDC18 CBR1 COX6A1 CD9 CDC42BPA SLC39A14 DGKD COQ10B CNTRL COX8A CLEC4E CCR6 BMP2K CIAO1 CPAP DAXX CD79B COTL1 BID DAAM1 CCDC107 COX14 CCND3 BLOC1S5 CACUL1 FEM1C COPG2 CD86 B3GNT9 CDKL2 EBF1 FAIM CLEC4A C4BPB CHCHD7 CCR4 EPDR1 DNPH1 FBXO10 CCDC152 CCDC28B FHOD1 CD4 DGKH CCNDBP1 CYB5A CMAS BCKDHB CORO1B CHKA C1QBP CNPY4 DYRK3 DCTPP1 CLINT1 DDIAS CREBL2 CMPK2 CWF19L1 BEX5 DUSP4 CDK5RAP2 BRCC3 FAM168A CTSK CHEK1 CD33 CST7 CDC23 C2orf15 CLCN5 BLCAP EHBP1L1 CD2BP2 CIART DMWD INO80B CCNB1IP1 CDK11B CAT CRTC1 BKGD DPY19L4 COX18 CLDN7 CNIH3 CYC1 CHST10 CNOT2 CD84 BCOR CSKMT CLTA CD2AP CCDC86 CCNE2 COA5 DPP3 CSTB CNPY2 COA3 COMMD8 CEP128 LETM2 BEX4 ERBB2 CDC14B CDK4 CREBZF CDIPT DCK ECH1 CD8B COQ8A CD37 CDK2 CLK2 CSF1 CDC25B BTAF1 CLPP DSC1 C1GALT1C1 CCHCR1 DNAJB13 CH25H FOXN3 DCHS1 CHKB CHN2 CD160 DNAJC18 FBXO41 CD82 CELF2 COL18A1 COPS8 C12orf75 CIT CES1 COG5 CD164 CLUH CHIC1 CSNK1G3 CPEB3 CHUK CHD1 DOK1 CLPB CCPG1 CHRNE CCDC157 CUX1 PRDM1 CCT3 DLST DIAPH2 DCUN1D1 CHORDC1 CST3 CYSLTR2 GTF2H1 CCDC47 CALM2 CCM2 CCT6A CEP89 CERS6 CD248 CNPY3 CHMP5 DCAKD CHST7 CACNA1C CNN3 CCL4 CARMIL1 DNAJC17 BCL2A1 DDR2 COX10 CCNB2 CD48 CCDC88A FBXO36 CCR9 DHCR7 CCNH DNMT3A CRTC2 COG7 BIRC3 CCNG1 COPS5 CXCL16 CXCL8 CEBPG BUB1B CD53 CHMP6 CSTF1 CPSF2 COQ6 GPD2 C21orf91 CLTCL1 CKS2 BORCS7 CENPS DCAF10 CD247 DCLRE1B CEP120 CD74 C2CD3 CCL5 CERCAM DAP CD7 CSRP1 CMTM8 CXCL3 IFT88 CD3G DUSP1 DNPEP DTX3 CAPN2 CSNK2A1 CBX4 COX16 CENPV C19orf38 DOCK7 CD244 CDYL ATXN2L CDC20 CHCHD2 CAPG CDC42EP3 FRMPD3 CHAF1A D2HGDH CHD8 CREM CD180 CTRL CELF1 SCN8A CEPT1 DESI2 CEBPZOS DHX58 CPD CENPA CDKN2B CXADR CD38 CHD4 CAPRIN2 CENPE CYP27A1 CPED1 FBXO7 CLN6 CKAP2L CNOT6L CYLD CLCC1 CFAP20 ENC1 CD274 GNRH1 CUL5 CCNF CD69 CNEP1R1 PRAF2 CBX6 CORO1C CDC45 CKAP2 ELL2 KCNA2 CLCN7 CCNT2 CASKIN2 DYNC1H1 CXXC5 CCND2 C3orf52 CD2 CCNE1 CAMK1D DOCK5 DDX17 BRWD3 DAZAP1 PSMG2 DDOST CNIH1 CAMK1 COMMD10 COPRS CPVL CERS5 HEBP1 DDR1 CD27 CD68 CFLAR DDB2 CNOT8 CA2 COLQ CARS2 CRIP3 CEP95 CNR2 CMSS1 CBL CCDC6 CDC7 DCTN2 CPNE1 COPS3 CMTM7 CAPNS1 DPY19L1
Column: BLOODA_ADV-2025-015894-mmc3.xlsx-Gene_Sets-Unnamed_26

Genes (617): B3GALT4 CRTC3 CD84 CENPM CNNM3 CFP CALM3 COQ8B C19orf38 DDX11 CBLN3 CLIP2 DST CHD1L CDC42SE2 CD79A CXCL2 CLK4 CD300C EFHC2 SDCCAG8 CLNS1A CDKN2A CFAP20 E2F7 DESI1 CDC14B CNOT6 FITM1 EGR1 CD2AP CDC16 SLC46A3 COG4 DDRGK1 COX10 C2orf69 CERS4 COX4I1 CD320 FMO5 CAT CBR4 CCDC117 CERS2 CTSF CENPC PSPN CD6 DALRD3 COMMD7 CREB3 CDC23 CCR1 DDX21 CAPRIN2 CRY2 DEK CDA CD44 DPP7 CEMIP CLOCK COMMD9 CAST CDT1 CD99 GVQW3 CSNK2A1 CSRNP1 CHCHD6 BRD8 CCDC88C ELK4 CCDC88A CEP83 CDK2 EMP1 CCDC91 CDK17 CDC25B C6orf120 CD96 EIF4ENIF1 ENPP3 CDKN3 C2orf15 CD300A CIRBP ENC1 CLTA CH25H CEP76 CTSH BID CCL5 CLIC4 CD58 CCDC77 CSE1L CD1D DHTKD1 CEP63 CLUH LRRC7 DHX34 PRELID1 HDAC11 DHCR24 CDKN2AIP CHRAC1 CDK9 DOHH CANT1 E4F1 CNTROB CCT7 CCDC28A DIAPH2 C19orf25 CRAT CERK CCDC28B CCNK COG2 C1QBP EREG DAB2 CLCN5 CDC14A COTL1 CSTF2 CAPN3 CCL2 CAPZB DIS3 CEP68 DDB1 CCDC120 CYB5D2 CD99L2 CDCA5 DHFR GPR27 CDKN2D CD300LF CLSTN1 CDK13 BMF DRAM2 CAMK1 CR1 CYP2R1 CKAP2L DSC1 CIITA CMTR1 COLGALT1 CSRP1 COPRS ATP6V1A BNIP3L DNAJB13 COMMD4 CD164 PPP4R2 CEP55 CHP1 CHRNB1 CRELD1 CYBB CNOT4 HYOU1 CFL2 CNIH4 CMC2 CKAP2 ITFG2 DHX15 CIZ1 CAPN2 CRTAM CLPTM1 XTBD1 CIAPIN1 CORO1A CTSO CDC6 CCPG1 CORO7 CLPTM1L CHCHD10 DCP1B CXADR CREBBP DHRS3 CKAP4 HAPLN3 HPSE DNAJC10 CD79B C11orf21 GYS2 CENPE CDCA4 DHRS13 CASS4 CTNNBIP1 CRACR2A CES1 CLEC7A CUEDC2 CYTIP CD300LB DNMT3A DGCR2 CHST12 DNAJC14 CDK18 CD69 CNOT2 RAB2B COMTD1 COPE CDCA7L CHAC1 CAMSAP2 C1orf216 CD7 EPN2 CHAF1B CLCN6 CBX7 C1orf21 CITED2 GPR35 CAD CDC40 CANX DAZAP2 NR1I2 EFHD2 FAM161A CC2D1B FCGRT CTLA4 CLDN12 CENPH FCGR2C CDC20 EXOC2 COPS7B CEP78 CEP19 CMPK2 CERS6 KIT CCR5 CLEC11A REM2 CALHM2 CLIC3 CRBN C11orf68 CHI3L2 CHD3 CCDC102A CPSF7 CFLAR DLGAP4 EFNA4 CCR2 CD72 GADD45A CD37 ATXN7L3 CNNM2 ATP6AP1 CSTB COQ5 CDKN2C CLN3 CARNS1 COPZ1 DCXR CSF1 C9orf40 CCR9 CNR2 DTX2 EMC4 COPS3 DLG1 DENND5A CRK CSGALNACT1 BRWD1 FRMD5 FAM193B CD40 CEP128 DGKE DCAF4 DNAJB1 DPM1 CDK5 CHCHD2 CLEC16A FBXL13 EML2 CDK1 CHCHD7 CSTF1 EVPL CD180 CNOT6L DPH7 BOLA1 SF3B4 CDC42SE1 ELOA CRIP1 C2orf68 CHCHD4 CBFA2T2 CEP192 CNOT9 COQ9 CEP295 CDK7 CDKL3 CYB561D2 COA7 CCND2 COL11A2 CHD1 CAMTA1 CLCN3 CMIP CDKN1A CTNNB1 DNAAF2 RNF113A DDX5 CPVL LRFN1 CHKB CREM DCAF12 CCR6 CAPNS1 CCNDBP1 CERS5 CENPK CLEC4E G3BP2 CDH1 CPTP CCNL1 CEBPB CCS CPED1 CRIP2 CCT8 CASP1 B4GALT5 CRYGS DDIT4 COMMD3 CD86 CRLF3 CAPN15 DCPS BCS1L CEP350 GPRC5B CWC22 CLTB CFAP184 CA5B COX18 COPS7A CXCR3 CD47 CHID1 CLDN1 CD109 CCT2 CDC45 CCT6A CCNG2 CNTLN CYFIP2 CD5 CSF2RA CENPA ATXN1 ARLN COPS6 CHEK1 COP1 CDK6 DPM2 FUT2 CDK16 CREBL2 CD74 HDDC3 CKS2 BUB1 CDK4 CASD1 BIRC5 CHFR CLNK BLVRA CRYBG1 CCT3 CASP3 CHCHD1 DRG1 C4orf36 CDC25C CCAR2 EEF1E1 COPS2 CEP290 CLMP CD8B CAB39L CHUK CHD9 COX11 CPAP CHRNG CEP131 C9orf85 CDR2 DAGLB CENPF CPNE8 CCL4 CDKN2B GZMK BORCS8 BRIP1 CLEC2D CDIP1 CTSV CD14 CPSF2 CUTC CYC1 COX20 CRNKL1 CENPL DCT DUOX1 CEP72 CHD2 FLOT1 CA13 CHD4 IFT38 CCNI CCDC12 CHIC1 CLCC1 CDIPT RNASET2 CSK CARHSP1 CDC34 CD8A DCAF1 CEP57 CTSD CELA1 CTSK EPM2AIP1 BRAF CREB3L2 CPPED1 BZW2 COMMD2 CD83 DNAJC9 CRAMP1 CFH CYTH1 CLCN7 CPQ CASP7 COQ8A CDKN1C COL9A2 GBP5 COA3 EGR2 FCF1 DENR CCDC18 CALU CDS2 CD274 CD48 C2CD3 DCUN1D4 CCDC136 CYP24A1 CEP152 BMPR1A CYB5A CNBD2 DACH1 DLD PRAM1 CIB1 FKBP11 CENPW CTSC CCL20 CCRL2 CD3D CNIH1 BEND5 DCAF6 CUX1 COPS5 CDCA8 CHST15 COMMD6 CD200 C6orf62 BCL2L14 COL6A3 GLMN COX19 CLIC1 EFNA3 CCDC6 CEP41 DONSON FHL2 CBX6 CEP57L1 CRABP2 CPOX DEF8 CLTC HOXB3 CCND3 DTX3 VMA22 CHML CDCA3 C8orf58 CD38 CREBRF CD81 CNPY4 CHST11 CDKN1B CENPN CNTNAP1 CTSS CYP4F22 CENPQ CHCHD5 DHX30 EIPR1 DLL1 CD226 CCR7 CDC42BPB CYB5B CCNF DTL CDC42EP4 DIS3L2 CISD1 CKLF CD1C EIF2B2 CELF2 DDX60L DCUN1D2 COQ10B DYM CCDC82 CISH RPL10A CAMLG EPS8 EIF2AK2 CHRM3 CTRC CDYL CDK2AP1 COQ3 CD82 COQ10A CRIM1 CHPT1 CHSY1 CDK8 ELK3 CLPX CKB BMS1 EEF2K CBL CLASRP DNTTIP2 CD3G DCBLD2 COX8A
Column: BLOODA_ADV-2025-015894-mmc3.xlsx-Gene_Sets-Unnamed_27

Genes (639): RNF141 CTSV CHAC2 FBXL17 CCNL1 PRKACB CES2 CTNNA1 CORO2A CENPO CTSA COX6C DNAH6 CSNK1E CDC123 CHCHD2 KRT2 CMTM7 COX14 CBX5 C2CD5 IFNGR2 CDC16 CD300LB DLL1 CXXC1 DOK1 CLNS1A COMT DAZAP1 COQ10B CKS2 CD1D CDKN1C BOLA1 CD86 BORCS7 CLK4 EDAR CDK5RAP3 CHI3L2 EPSTI1 BLCAP CDC25B COPS7B EML3 OPRL1 CDS2 CRELD1 SEH1L CDC14B FKBP5 CD8A CYP27B1 CRIP1 CCT2 CBX7 CDK16 CD37 C1orf21 DNAJC3 CD52 CHCHD4 CD300C CMPK2 DCAF12 CERS2 CISD2 DICER1 CCNG1 CAMK4 FAM120C CTNNB1 CCDC112 CERK COX11 CCR1 CELSR2 CTSS CHCHD10 ECHDC1 CCT3 CDR2 CLIC5 DDT CLN3 DDX18 COA7 CENPP GPRIN3 CHMP3 CREBBP DHX35 EFCAB14 COL6A1 DPM1 COPE CNR2 DNM2 CEP70 BST2 CDH1 CDKN2B CLCN3 CD38 DDX19B DDB2 CTNND1 DIAPH2 CFL2 DSE CHAF1A CCDC122 BTG2 CHSY1 FAM78A CD1C AVEN CDCA7 CEP135 DAXX FKBP2 COQ4 COQ5 CBX2 CDC20 DNAAF2 CCL4 BSDC1 CD3D CD96 CASK CDK20 DDX60 CDC34 COMMD5 DFFB ENOPH1 CEBPZOS CRTAP CDKN1A CNTROB CYP51A1 BTG1 CCNE2 CUL3 CDC6 FBXL20 CCND3 CAPN2 C4orf46 CNOT3 CIITA HELZ2 KDM4B C2orf68 CHKA DHRS4 CLEC2D DCXR CST7 CWC22 DNAJB13 CEBPD CEP76 CELSR3 EMP3 CCR10 CD14 DHX29 CPD ITM2C C1orf159 GRAMD2B CCNG2 DCLRE1A CCDC184 E2F7 COQ8B CSF1R RAB8B CDKN2C C12orf57 DHPS CHST11 CD200 ERC1 CRYL1 CDC42EP3 CMIP COQ9 EPPK1 CD300LF COMMD9 CDC42BPG CBFB CETN2 GCHFR DLG5 CACNA1A CHST2 CSNK2B GEM CDCA2 CXCR6 CD79A COA5 CD2AP CD93 PRAM1 CRLF3 CCT7 COG6 CIAPIN1 CCR5 CDK19 CKS1B CCDC6 DDA1 DCAF6 EGR1 HGD CCDC71 CCDC117 CH25H CNOT7 BUD23 CDCA3 CLOCK CHIC2 EGR2 C6orf62 SGO2 CPNE5 CHMP2B CDK13 DCHS1 EMB EXOSC2 CCR9 CLN5 BTAF1 DEAF1 DPPA4 CEP192 C12orf75 CHDH EIF4EBP1 CLDN12 FOXO3 DGAT2 CR2 COMMD1 DENR CLSTN1 CPSF1 CPVL CORO1A EIF2S2 CENPV C11orf71 CNP CDON CATSPERB CARD6 EBNA1BP2 CCDC93 ENPP2 CEBPB CFP CTSH CGGBP1 CD36 DCTPP1 MATN2 CDC14A CNTLN CD2BP2 DCBLD2 CLTC BID COQ3 LRWD1 DCTD CCDC12 DYNC1H1 ENO1 CLPB CIC DNAH17 CRIM1 CHN1 CLDN7 DAP3 DNAJB1 CSTF2T CD81 CAPZA1 DPYSL4 CSRNP2 CAVIN2 CAMKK2 ELL3 CDC37 CGAS CXCR4 CEACAM4 CENPN CREG1 CXCL2 FCGR2B CLEC4E CEP126 CD82 DUSP1 ENGASE EMC1 CEP250 BRI3 CSF1 FGD2 CDK2AP2 HPGDS CERS6 COX17 GPR35 CD5 DGKH CHD3 CDKN2D CEP164 CORO1C CBLB C4orf36 CLPX CCND2 CDV3 CLIC1 DRG2 CTLA4 CXCR2 CASP9 CKAP2 CPAP CIP2A HHEX COPS6 CDC42SE2 CSGALNACT1 DMWD EBF1 DPY19L3 COX10 CMTR1 CEP95 CSTF3 DNAJC4 COX20 CEP19 DUSP2 CPSF4 DCAF1 CD28 CAB39 CDCA8 COQ6 CNPY2 CCDC152 ELAC2 CPNE8 CHD7 COX5A CARNMT1 CRYGS CREBZF CAMK1D DNAJA1 CRTC3 DCTN3 CD84 DPY19L4 DUSP6 COTL1 CD160 CD9 DGKE FUT2 CFLAR CDK11A CHEK1 DOCK7 RENBP DTX2 CHST7 CDK5 COG3 CPEB2 CLEC7A DECR2 CNST DCT CHIC1 CIDEB CENPU GCNT4 CREB3L2 DCK CD74 DUSP4 CLPP DMAP1 IL23R BBS1 DDX11 CPNE3 COMMD6 CENPH CAPNS1 CD79B CDC42SE1 CACNA2D4 CD99 DCAF7 CCDC88C EXOC6B CITED2 PRDM1 CCNT2 CDCA5 DLC1 CLCN5 MISO1 COLQ DUSP16 CREM CELF2 CPEB4 CHMP5 CCR7 CLSPN COX19 ENPP3 DENND3 EPS8L1 CXorf38 PUSL1 CARHSP1 CISD3 CNBP DBI CYTIP DENND1A CALHM2 CNIH4 CDKN3 CD247 CASP4 CKB COLGALT1 DOLPP1 CENPL CCDC34 CLEC11A CRYBG1 CKAP5 CSTF1 CCT5 CSRP1 CIAO1 CD59 CDC45 GABPA CENPM COPS4 CYSLTR2 CASP8 CEP290 CDK1 C3orf38 BAG3 CRY1 DDX21 CD3G CCDC88B CCNB2 CHMP2A FBXO7 CLIP4 COQ8A CDT1 CDC27 CHEK2 COL6A3 COQ2 FCGR2C CLCF1 CNOT6L FOXP4 CHD1 DDX1 CSNK1G2 CHD9 ENTPD5 COPS7A CSF3R BTBD6 CLDN1 GNAL CXCR3 CEP350 CAPG CRYBG3 DDX5 CDK17 GPX3 ELMO3 COMMD8 CD40LG CDK2 CUL9 CDK6 DCAF13 CD58 CD40 CTSW CDK5R1 IDH2 COX16 EMC9 CORO7 DMPK CLN8 CELSR1 CENPC GPR68 CLTA COA4 GDPD1 CNTRL CCNY CFAP97 CRYZ CSE1L VMA22 CEP152 CCR2 CTSC CXCR5 CDHR3 CARNS1 CERCAM CDK10 CCNA2 CRK CSAD FAM171A1 DTL CLEC4A CEP89 CCPG1 SLC47A1 CHRNG CTSO BSG B3GNT9 EVI2B CHP1 CCL5 CEP170 CCDC82 CIPC CENPF CDK2AP1 CPNE2 CEP83 CEBPG CLUH CMSS1 CYSLTR1 DDB1 CTDSP1 HEMGN CRTAM BACH2 CASP1 CD7 CDKN1B CLBA1 CD109 HCST CMAS C1orf198 CLCN7 COX7B CEP57L1 CHUK DLX2 CD4 EME1 CC2D1B CAST DENND5A CMPK1 CDC25C CHM CDPF1 CLIC3 DNAJC17 DET1 CLDND1 CISH CDKN2AIP CDC40 ENDOD1 DENND4C ARHGAP15 DGKD CNN3 DAB2 DACH1 DIAPH1 DHCR7 CRAMP1 CCDC32 CLK1 CETN3 EEF1G CDK9 CXCL16 RNF10 CFH DDIT4 DUT CSF2RA CISD1 DMTN CD248 CD300A CIB2
Column: BLOODA_ADV-2025-015894-mmc3.xlsx-Gene_Sets-Unnamed_28

Genes (653): DESI1 DACT1 COX8A CHMP1B CD63 CPNE3 CLPTM1 CST7 CXCR2 BRWD1 COG5 LCK CRIP2 EGR3 CNOT6 CFH CCDC61 CHST12 RPL7A CSTB CCNI ENOX2 COX10 CNTROB EPB42 CNNM3 CCR5 CSRP2 CBX3 CHD9 OTOF CEP120 GSDMA CLCN5 CD79B CSNK2A2 BCKDK CCDC6 KIF20A CAST KCNA2 CDC6 ENC1 EMD CHRNB1 DNA2 CNTNAP1 DRC2 CENPV CEP68 CYP51A1 CYBB DNPH1 CSF1 CDCA5 ENGASE CIART CD164 PRG4 CLUH FAM135A CBLB CERS5 CXCR4 C5orf24 CTSH CDCA3 COL6A3 GTF2I CRYBG2 CRTC1 FABP5 DNASE1L1 DFFB CD48 CD96 CLDN15 DPYSL4 BAG5 CD55 CHM CREG1 FGD2 CABLES2 CCNA2 CMTM7 CEBPZ DDX39B CHMP2A DDX18 CHST7 CSF2RB C2orf42 CDC42EP3 CREBZF CREM CLN5 CTSS CHMP7 CRIM1 CDKN2A CXCL8 CTU2 FOSB CCT4 DUSP7 CD302 EIF5B DDX10 DCAF17 DOLK CLTC DYNLT1 CD14 CFAP97 CENPO CNKSR2 CFLAR CXCR3 COG1 CIC CASP1 CLEC10A FERMT2 CPSF3 CASP8AP2 DUSP3 DGKH CUL1 DTX2 DDX28 CCRL2 CDKN2C CAMK2D CSTF3 CLPP EPSTI1 EFHD2 CTDNEP1 CPEB1 DACH1 CNIH1 CEACAM1 CDK2AP1 CFAP20 CDCA4 EAF2 COMMD5 CERS6 CAVIN2 IFRD2 CD40 BAHD1 DSTYK CLPX C1orf21 CHAF1B CPT1A DGKZ CORO2A EPHB6 DPYSL2 EXO1 CHPF DNAJA4 CSF3R COX16 CMPK1 CYCS CLIC4 COMMD4 CLEC7A DGCR2 EIF1AY CCR7 CDT1 CSNK1A1 DENND2D CERK CHP1 DENND5A VMA22 CDK5 CRYGS DBNL CRYBG1 CSTF2 CHCHD6 CAPN2 CISD3 DNAJB4 DIAPH2 CFL2 COX6A1 CCDC93 DSTN CHD7 CPNE2 DNAJC1 FAHD2A DLD CENPM CEP164 CLIC3 DDX55 CIT CUTC CPSF7 EMP1 CEP112 COL1A1 CEP78 DHX58 CPD CD84 CDC20 CNOT3 CD53 CRELD2 CSNK1E CSRNP2 CCNB2 CACNA2D4 DOK2 CHKB CMC2 EHD3 COX6C CETN2 CKLF CD9 CLK4 CDKN2D CAPG FAR1 CISH CDC27 DUSP22 RABGAP1 CRLF3 CIP2A CRYL1 CDK2 CHCHD7 HSD17B6 GLRX5 CDK8 CAPN7 CAPZA1 COQ3 CD33 CDC42EP2 ERAP2 CHCHD4 CRTC3 CKAP2L C1R CSNK1G2 CDC25B CSKMT CHIC1 CLEC2B EIF6 COMMD1 CR2 CCR6 DGKA BAK1 CD8A CROCC ECHS1 CREB3L2 CBX6 CTPS1 CNPY4 CD274 COQ10B CDON COL18A1 CSE1L CPAP DDX24 CYB5R1 CDH1 GALC CRAMP1 EOMES CRBN COX7A2 CRTAM CGGBP1 CHST15 CDC14A GLI1 CKAP4 CRCP FBXO32 CTSO CYBRD1 CDKN1A DPEP2 CRACR2A CGRRF1 CYB5D1 CTNNB1 CPXM1 DIS3L DNAJB2 CPNE8 CEP350 CKS1B DNAJA3 COL6A2 RNF167 CUBN CEP170 CHMP2B CDC42SE2 FAAP20 CTRL CD8B CCDC88C DMXL1 DVL3 CMTR2 CDK11B EXOSC5 CNST EGR2 CCNB1 CYFIP2 CNPY2 CCNDBP1 FAM184A CEP128 CDK6 COQ4 DDR1 ISG20 CHPT1 DNAH6 DCTPP1 DNAJA1 CD68 EEFSEC CLPTM1L MAK CCSER2 CDA DCLRE1B CCDC50 GSTM4 NHEJ1 EDC4 IGSF9B COMMD9 CSK DNAJB11 CAMK1D CTPS2 CLCC1 IL5RA CSF1R DLG3 CCDC157 CLK1 DFFA CPSF1 CFP CKAP2 CH25H CLIP2 CELF1 CASP3 EVA1B COPZ2 CEP97 CTSA CARM1 CFAP70 DAP FBXL18 CD93 XTBD1 EEF2 CLCF1 CXCL3 SLC4A8 CRELD1 ERCC4 CMTM6 DNAJB12 CNPPD1 CKS2 CCDC43 GPRASP1 COX18 GSTZ1 DHX33 DBI SIRAL1 FST CEP131 EPB41L2 DUSP28 CENPK DUSP6 CRADD CLASRP CKAP5 D2HGDH CCSAP CD101 CD86 GID4 CCNG2 CDC42EP4 CYP24A1 CTBP2 CLCN7 CORO1A CRK CNR2 HSH2D CEBPD CD300C CCR2 COL5A2 FLOT2 COQ9 CHD1 DNAJC19 DIS3L2 CRYBG3 CHMP3 CIRBP CEP72 ETS2 CD83 CLEC16A CPNE7 EMILIN1 CNOT2 CHRNE BCL11A CMIP DYNLL2 ENDOD1 EIF2B4 DDX11 DENND6B DSC1 PYGL DAAM1 BTBD2 CETN3 CEP83 CALM1 CDC7 EPHA4 RNF19A CNN2 CDC5L CDK4 CEP44 CRLS1 COPZ1 CEP57 CRNKL1 EVL CDC25C EEF1AKMT1 ECI1 CCT8 CTSL CD81 C5orf22 IQSEC3 C1orf54 CDK7 CABIN1 CENPA CLIP3 DAPK2 DENND1C CLK3 C12orf75 CLSTN1 CORO1B DNAJC7 CD2 DGAT2 CENPS CTDP1 CHRNA10 FCGR3A CCT5 CHUK CLCN3 CD38 GNG4 DRAM2 CLDND1 CKB CEP55 CACNA1A CARD6 DENND3 EDA CIZ1 CSGALNACT1 CDR2 SEMA6A CRIP3 CHSY1 CNOT6L CEP152 CD1D CPM CLYBL CSRNP1 CSAD SHMT2 CNIH4 CSNK2A1 CCNE1 CTSK CDC14B PRDM1 FAM43A FOXJ1 CD80 CD226 CXCR5 CDC37L1 CTDSP2 DYRK2 CNOT9 CNNM2 CDC40 CD28 DTX1 CCNYL1 CDKN2B DNAJB1 CBX1 DDR2 FLT4 CLSPN COPS5 DBNDD1 COPS7B CD37 CD200R1 COP1 DPP7 CNEP1R1 CMAS HSD11B1 CD47 CENPU CYB5D2 CNDP2 CYB561A3 CHML CLMP IFT38 COX17 EHMT1 CMTR1 COPS2 CDYL DPYD CYC1 CISD1 KIR3DL2 CEBPB CCL4 CREBL2 CPEB2 CTNNAL1 FANCC CFAP54 CASP9 CAT COPS8 CDS2 CYTIP CD160 BUD13 COQ10A CNOT1 CLU DLG4 CELSR1 CCDC186 CHAMP1 DIS3 DDIT4 CTNS CCNT2 CD82 BLCAP CCL5 COMMD10 DNAJC5 CDKN2AIP CLN6 CAMK2G CHEK1 DNAJC15 CUTA DCAF1 CLIC1 CHMP5 CGAS CEBPG CDC42BPG DYRK1B CUL3 CDK1 DTL CNN3 FXYD1 GHRL PRMT6 GPR82 CPNE5 CPNE1 CIAPIN1 COA3 DUSP16 CYB5A GFM1 CTSZ C19orf38 CREB5 DDIT3 CASP4 CD52 CDC123 CERS2 BOLA3 CPSF2 CCND3 CHURC1 RHOC DECR2 DYNC1LI1 CENPE C9orf72 DYNLT3 CORO7
Column: BLOODA_ADV-2025-015894-mmc3.xlsx-Gene_Sets-Unnamed_29

Genes (636): CHST2 CRYL1 CHCHD1 CLCN2 EID2 CD109 CLPTM1 BRWD3 EIF3E CAMKMT CERS6 CHD9 DRAM1 CNTLN CPSF7 COMMD4 HEMGN CTSS DMXL1 CIRBP ELF2 PYHIN1 CREBBP CDH1 COPS7A CEP41 CDCA7L CDC40 COLQ CTNNB1 CACTIN CSNK1G1 KLHL34 CDC20 CYLD CD86 DPF2 DCUN1D2 C6orf62 CHPT1 ECD CIITA CRY1 DPP8 CFH DUSP18 CLNS1A COQ7 CIC FAM234B CHMP1B FANK1 CMIP CD84 CUL4A CEP89 DZIP3 CHIC1 CTSH CENPA CUX1 DTD2 DDHD2 DNASE1 COX18 FCGR2C DENND4C CLCC1 CTNNAL1 CKB CUTA DHRS1 CLIC4 BCAR3 DSTN DDHD1 IFI44 CLEC4E GSTA4 EPHA1 CFDP1 CLIC1 E2F3 GFPT1 COQ10B CD44 CDCA5 FBXO41 DISP1 CYTH2 CHKB COMTD1 CPM CENPU CYTH3 EXO1 CST3 CTDSP2 BAZ1A CPT2 DNMBP DNAJC7 CEP295 CRIM1 FAM89A CPXM1 CTLA4 EEF1D CHDH CLCN7 CAPN3 CLCN5 CHKA RNF19A CNP CKAP2L CRLS1 CDKN1A CASP6 SLC7A5 DNAJB6 CSDE1 DAPP1 CBX7 CDK6 CNPY3 COPS2 DNAJC6 CDC5L HSD17B7 CHAF1B CIB1 EIF3K DPYSL4 EFNB2 DNAJB2 NLGN3 CAPZA2 FBXW7 COX6A1 CMPK2 IFT38 CSTA EPB41L5 CD72 COX15 GBP1 DOK1 ENPP2 CITED4 CYP51A1 DPEP2 CHMP7 BCL3 COX17 CCM2 CNOT6 DCAF10 CTCF DDX39A CAPN7 CDK5RAP1 CCNT1 CGRRF1 COPS7B EIF2A DNM1L CSRP1 CCSER2 CHTF18 FANCC CYB561A3 PRR11 LRRC2 CREM CDCA4 CSE1L IRF5 CDKAL1 CRTC2 DAP3 CARD6 CTSB CNPPD1 DAG1 CDKN2AIP C12orf60 CHEK2 CNST EIF2AK3 CD226 DUSP1 CD180 DPH6 CDT1 GSTM1 CLCF1 FASTKD3 CD79B COTL1 CNDP2 FAM193B CCDC107 CLIC3 CSF2RA COMMD1 CYB5A CCNG1 C6orf89 DMWD CLEC2D CEACAM21 CD200 CREBRF DALRD3 DERL2 CLTC CDYL G0S2 CCT8 COX8A CHMP2A CHPF DNAH8 ERLIN1 CDC23 CEP170B CDC45 CD80 C2CD5 CGAS DNLZ CEP152 CDK2 CHN1 UTRN CKAP2 CSF1 CAPG CEP85 CRYBG3 FOXJ2 GZMA DAZAP2 CTPS1 ETFB CENPE GON4L DENND1A CEP83 CD8B CORO1A COX6B1 COPS4 BOLA1 CSNK2A2 CLIP2 GID8 INTS6 CHD1L CARNMT1 EEF1B2 CD244 CR2 CD1D CYFIP1 CFAP97 CD160 DHODH GBP5 CMKLR1 CREB3 RHOH CDIP1 DHRS7 DRAP1 CDK5RAP3 CCDC85B FNTB CLN3 CBX5 CUL2 CHN2 EIF3A CXCL16 CRYZL1 CLCN6 ELMO1 CXXC5 DAPK3 RNF214 CS CRYBG1 ECT2 CKS2 CLEC16A CH25H CPEB4 DDIAS CACHD1 CTBS GAB2 CD47 CXCR4 CDKN2D COPZ1 CTSO CD48 COMT COG4 DBP EREG GADD45B CTSV CD40 CHST12 CDC14A EIF3I DAXX CTSZ CHFR CPNE2 CSAD PSMB5 DLGAP1 CHAC2 CTDP1 FAM53B CDK1 DSEL DSC1 CHD3 CNIH4 CCR6 CPSF4 EID1 CTSF CCR2 CDCA2 COPS3 CCAR1 CDC25C CCRL2 CENPF CSF2RB DRAXIN CARM1 JHY BCL2L1 CRCP EGLN1 CDK17 CHIC2 DLGAP4 CEP170 CRIPT CD99L2 COA3 DDB2 CMTM7 CKLF EDA CEP128 CLUH DDX47 CST7 CRIP1 IER5L CLTCL1 CEPT1 EIF2D CTSK CSTB CASP9 DPM3 CXCL2 FAM229A CREG1 CYB5R1 CDR2 CDYL2 CRIP2 GLB1L CLPX COL11A2 EXOC1 FMO4 DDT CMTM8 CHEK1 CHD7 EIF4EBP1 CEP164 CHCHD10 FARP1 CREB1 E2F8 DDX24 CD55 CD40LG CKS1B CYP4V2 CSNK1E CMTM3 EAF1 CTSL CORO2A CSNK1G2 COQ4 DLC1 CTSD DAAM1 CYP3A5 CDK13 CD36 ENDOV CSNK2A1 EZH2 IL18R1 F2RL1 ENDOD1 CHUK FLYWCH2 CRELD2 ERG28 COX7A2L COX10 DUSP3 DENND3 C2orf15 LRRC32 DAB2 CASC3 CCND3 DGKD DBN1 CMC1 DTL COPB1 CD2AP DENND2D DHCR24 CIPC CDK7 KRT2 CDS2 CFLAR CCNDBP1 DCTD EPHX1 CEP55 DUSP10 CCL20 CETN3 CDPF1 CYSLTR2 FCER1G DBNL CDC34 CCDC69 GALNT10 CIAPIN1 DDX21 CBR4 CNR2 CTR9 CHERP DDX10 CCNB2 CD83 CMTM6 CENPO CHMP4B CCPG1 DCTN6 CCNC CEBPG COG3 CD3D DTNB CDK9 CDON CD38 CCR9 CEBPZOS CFP CAMSAP2 CORO7 CYC1 CALHM2 CXCR2 DUSP4 CLK3 CHST15 CSRNP1 ETS2 CCDC34 COX5A FIZ1 CDK4 CENPN BAP1 DAP CYTIP CYBA PARD6G CHAF1A CCL4 CKAP4 CTBP2 CCDC93 CCR7 EIF2AK2 EID3 COP1 CLTB CIP2A ECHDC2 DPH5 CRAMP1 RENBP CEP135 FOXJ1 CHST11 CPT1A CPNE3 CEP78 DDX28 CD82 CCNF CNPY4 CTU2 CDC6 CITED2 CLDND1 EIF3C CLK4 COL1A1 CD9 DLL1 CCDC15 DACH1 CERS2 CAPZB CLP1 CENPP DNAJC3 GLYCTK CAPNS1 FAH DAPK1 CRLF3 DMKN GNAL CENPK CAMK1D DCTN5 CELF2 DHX15 CEP162 CDC42BPG COQ8A CHD6 CISD1 CDKN3 CASP4 CTSC CTH CBY1 HACD1 CFAP36 DOCK7 FASLG CDK10 EGR2 CEBPZ COX20 CDKN2C SKI DNPH1 CDK19 DDX31 DENND5A CLDND2 CBX4 CD27 DOLK ENC1 CYB5R4 CD96 CKAP5 DHRS7B PRDX3 CEBPD CCNB1IP1 DTX2 CD200R1 DTX3 CX3CR1 MAP7D2 CCR5 EBPL SETD1B DPAGT1 COG2 CENPC CASP7 CHRNB1 DCTPP1 GPR68 HYAL1 CLPTM1L CHML DHX34 CXCL3 FCMR CERS4 CUL9 COMMD8 CIT DNAJB9 CBLL1 CENPQ CDKN1B CORO1C CEP57L1 CSF3R JAG1 DNAAF4 CRTAP CCNE2 CRBN C11orf24 CRNKL1 CHD8 CMAS
Column: BLOODA_ADV-2025-015894-mmc3.xlsx-Gene_Sets-Unnamed_30

Genes (640): DCAF12 CD84 DCK CHURC1 EXOSC5 CD244 CCNE1 C2orf15 DPEP2 CLNS1A DNAJA1 CTC1 CLU DAP CPNE1 CEP170 CD4 DVL2 CIART CAPNS1 CAPZB DDX28 CCNF CLEC16A CUL1 DNAJC17 PSMC4 CDC25C CAMTA1 CSGALNACT1 CHCHD2 CNN2 CSAD COMMD6 E4F1 CNKSR2 DGKA CRADD RNF10 CRKL CCNE2 CHML COL9A2 DNAAF2 CEP85 CD2 CUL9 GSTM3 CHSY1 FADS3 DBN1 DOLK CD55 CENPN CNOT3 CASKIN2 CENPS CRIM1 DCUN1D5 IPCEF1 CHCHD10 FBXO31 COQ7 DSCC1 CIB1 DDX11 EIF4G3 GIT2 DYNC1I2 CASP7 COX7A2L CNOT1 CLN3 CENPE COPG1 CLBA1 CHST11 EFHC2 CTSA COQ2 CD44 DSN1 CPXM1 SACK1F CHD7 CSRP2 ETNK1 COPS7A CNST BOLA3 CD52 CLTB DDB2 IFIT3 DTYMK E2F5 DXO EIF4H CEP135 DUSP2 CALR EIF2B5 DGKH GAB3 EIF2S2 DCP1A CDK17 CCS CEP95 CELF2 PSMC3IP CEP170B CCT3 DUSP28 CKAP2 CEP120 CLCC1 DNAJC24 DUSP6 CAMK1D DLG3 CYCS GPATCH2 DTD1 FCHO2 DDR1 CSGALNACT2 FEM1B CD5 FMO4 EIF1AD ELK1 CKLF DOCK7 CD81 COX20 CAMSAP1 IFI44L DNAJC14 EZH1 D2HGDH DBR1 COA7 CDK5 CTU2 CX3CR1 DALRD3 CCND3 CCDC146 FRS3 DAAM1 CD226 CD37 CUTC FCGBP BMP2K MAP4K4 CREBL2 BAZ2A DCAF11 ELMO3 DAPK2 DTX3L GYPC CHCHD7 DBT GRIPAP1 CFAP97 DDX5 CNIH4 DDX31 COX6C HAS3 CEP76 CREBBP CYP51A1 EPHA4 DPYSL4 CTSH CTSV DUSP1 CNOT9 FARP1 COPA CTSS GPAT4 CCT8 CHMP1B EGR2 CUL4A CNTNAP1 FAAP20 CSNK1G3 KCNH3 EFNA3 COPE CNPPD1 CENPH CYSLTR1 COMMD7 DUSP4 CDV3 DYNLT1 CSE1L CD3E CD28 CDCA3 CHMP1A RAB11FIP4 EIF2D CISD3 EVI5L CLCF1 DNAJA3 DERL2 CD2AP GADD45A EIF1 CXCR2 CNIH2 COA5 CDK2AP1 DNAH17 CTDSPL2 HDAC5 DYNLT3 COQ10A DCAF4 CXCL2 SAMTOR CTSL CMTR2 CHD4 DHX58 CHST15 CDK1 CAMLG CCL5 CENPU CTSC DDX27 KCNMB3 CTDP1 DPP9 FAM120AOS CUL3 DNAJC6 FOXJ2 CYB5R1 ENPP2 EIF4A1 CISH DYM CHAF1B COA1 CXCR3 ROCK1 CHD3 CSNK2A1 EIF6 CHEK1 CISD1 DKC1 CMTM6 CXorf65 CUX1 CHMP7 CKS1B CMTM3 DDIT3 CCR2 DPH2 CENPF FKBP2 COPS8 DCPS COX15 EIF2AK2 CSTF3 ING1 DONSON CTNNBL1 EPB41L4A CCDC47 COTL1 CFP CRIP1 CHID1 CFLAR CYP2D6 CLPB CXCL3 CMTR1 DCUN1D4 CRACR2A FCMR DNMT3A CRTC1 CHCHD3 CMKLR1 CITED2 DUSP16 CCNQ CEP128 CRTC3 CCNT2 DNM1L DHRS13 CENPC DAB2 CLPP CNTD1 CMPK2 CSTA CNOT6L COX11 DHX33 COMMD1 CRY1 DNM3 CS EPB41L3 CSF1 CDC45 CBR1 CHST10 CERK DAXX COPB2 CFAP20 CCR1 CLEC4A ELK3 CCNC CRLF3 SMYD5 CELSR1 FOXP1 CDON BCL2L14 CWC15 CKAP4 ELOVL5 EIF3L CTNNBIP1 DESI1 EML3 DPP4 DYNLRB1 COQ5 CYFIP1 CUX2 EVI2B CD83 CXXC5 CROCC CKB CNTRL ID3 CPAP EGLN3 COL18A1 CBLB COPS3 CLINT1 COX10 DTD2 CEP162 CTPS1 DBNL CDKN1B CFL1 DOK4 ENTPD1 CEP57L1 CERS5 CASD1 CDC14A CD96 HEATR4 CHPT1 CD8A COLQ CHTF18 EHBP1L1 CHST14 DNAJB1 DDT CLDN12 CCNG2 CNNM4 DDX46 CDIPT CSF2RB CARD11 CBX1 COQ8A CDC14B GIMAP7 EFEMP2 CDKN2C FBXO8 CTLA4 CNIH1 CHD2 CD48 CSF3R DUSP5 BCOR DTX1 CEP41 CXCR5 CEP68 CD82 GAL3ST4 ME1 COX8A CKS2 CNPY2 CHMP6 CXorf38 DDHD1 CD68 CDK2 DDX56 DDX55 CDC42BPG DPP8 CCDC82 CRNKL1 CD72 CCDC91 CLDND1 CST7 CPOX HEMK1 CCNG1 SACK1D CHMP5 PRDX4 DHRSX CLDN7 DAZAP2 COQ9 DRAM2 CSK SLC16A11 EIF3K GALK1 CXADR CTH DHFR2 CCR8 CNN3 GBP2 DCTN5 DAG1 CDC6 CEP126 FAM241A CHM CASP8 CLDN1 CWC22 CDC27 DLST ENO2 MEF2D DHRS7B FBXO3 COX7A2 CLIP1 DACT1 DNAAF4 EEF1B2 DDX47 CTSW CD1D CDS2 CPNE3 ITGAD CARF CD40 DTWD1 CTSO CASP2 CLK3 DBNDD2 CREM CSTF1 DTNBP1 CHST12 CDCA2 CCDC180 CRTAP CRTAM IFI30 CDC7 FBLN7 DCAF4L1 CD3G PCDH9 CSF2RA CLSTN1 CDKN1A CRY2 DPH5 CYP20A1 DCAF10 CDYL2 CLIP2 COX18 DGUOK C19orf44 CPM CLIC4 LRRC61 CTR9 CDC25B CSNK2B CDPF1 CIDEB CHIC2 EIF5A2 CRYBG2 CYB5B CEP97 NOS3 CREBRF CLK2 CERS2 CUZD1 DHX30 FAS CNR2 CHMP2A CCDC126 DIAPH2 CORO2A IMPG2 CENPM CPD CR1 DDIT4 ERP44 EI24 CYTH4 CIAPIN1 FGR DNAJB11 GCH1 CRK CENPV CDK6 GCHFR FURIN CBX7 DDX18 COLGALT1 GPC1 ERN1 DMAC2 CCNB2 CERS4 COA6 CYTIP DCAF16 CENPK CEP112 CD40LG CTNND1 CDC123 CKAP5 CERCAM CBX5 DENND6A CDK16 MTPN CPT1A EMILIN2 EGLN1 CSTF2 SETD6 CENPA CD58 CLTC CLCN3 RHOH EED CHAMP1 DAPK1 CLCN5 CCT4 COL6A2 CLEC11A CYBB CHI3L2 CREB3 GBP6 EXOSC6 CREB1 CDKN2AIP CMC2 CLEC7A DDX52 CTNNA1 CYFIP2 LARGE2 CRBN CDT1 CD247 MACROD1 DBP CSNK1G2 CLK4 CLTA CSNK1E C9orf40 CDK10 GPR55 COPS5 CHD1 CD86 CHST2 DTX3 CD74 DENND5A DDX19B CPEB4 COPG2 DNAJB9 CMSS1 FANCI ETV3 DCLRE1B EIF2S1 GATA3 CHRM3 CENPP CD99
Column: BLOODA_ADV-2025-015894-mmc3.xlsx-Gene_Sets-Unnamed_31

Genes (640): FAM13A CDK2 CHCHD1 FOSL1 CNR2 CLU CEP131 DTX3L CDCA5 CSTF2T DYNC1H1 CMAS DNAAF2 DEPDC1 CMTR1 COQ8A CDC14B PSMC5 CD47 EVI5L EXOSC2 CCDC28B CMTM6 CYFIP1 DOK1 FARP2 CTSD COASY GPC1 CRIM1 CCDC71L DNAJA2 CREB1 COPS5 CYB5R1 COX6B1 CYLD EEF1AKMT2 FASTKD2 EVI2A DCAF4 EFNB2 CORO2A CEP192 HARBI1 EPB41L3 GCSAM DAZAP2 CLPB CORO1A COPS6 CAPN3 DDX54 CIB1 DSTYK CDK17 DNHD1 IRAK3 CTDSP2 CNN2 DCAF5 CLCF1 CDK5 CRTAM CLPX DYNC2LI1 DENND1A CNP DCLRE1C COQ3 GBP1 HAUS1 CHSY1 CYCS CD79A GREM1 CHMP7 CRIPT CD74 EBAG9 CHD1 COPG2 EEPD1 DGCR8 DMKN DACH1 CYTH1 CDC123 CTU2 DALRD3 DCLRE1B CD69 CTSB BCL3 CEP44 CXCL16 CLIP1 CYB5B COL6A3 EPHA4 EPHB6 DOLK DCUN1D2 DOCK7 CDCA2 CLIC3 CCPG1 DDX51 CEBPB CTNNAL1 GRAP CHD9 DICER1 CCT2 CCR5 CCDC117 CRLF1 CIC CYP4V2 DPP8 FBXO34 CSNK1A1 CNBD2 CD7 FLAD1 CLDND1 ISYNA1 CDK1 CFAP53 DNAJB13 CBX7 GLI4 EID1 CKS1B DDIT4 GIMAP5 DKC1 DCT DENND5A CUL2 CD96 CST7 CEP57L1 DEAF1 DAG1 DDX10 DCP1A CISH CENPM CHN1 CNKSR2 CCNB2 DBNDD1 BMP8B CTC1 CREBZF EREG DCTN2 CDYL2 DMTF1 CELSR1 DCAF11 FCHO2 DERL1 CFAP20 RPN1 ELP5 CYB561D2 CD38 COX17 CREG1 COX16 DDX19B CDK6 GCLC DENR CCNE1 CD48 EEF1G CORO1B CSGALNACT1 DHX16 GCNT2 DENND4C CTNNB1 CSF1R IFRD2 CEP164 CDC6 DIMT1 DCTN3 CRIP1 CLCN5 CNIH4 G0S2 FUNDC2 CTSW CPSF3 CHAF1B COL5A2 DUSP16 DCHS1 CYC1 DNAJB2 CREB3L2 CHST12 CYB561 COMMD4 DECR1 CDK2AP2 CD37 CDK5RAP3 DOCK10 EIF2B2 CEP19 CENPV CXCR3 DCAF1 DIAPH2 DLGAP4 COMMD5 CDC42EP2 CYTIP DENND2C CTSS ELK3 CERS6 CRNKL1 CPM COPS7B BBS1 DCTN6 DCAF17 COA5 CCHCR1 CORO7 CREM DDX3Y HIVEP3 ELMOD3 CUX2 CYBB HAUS3 CLPP EMB EIF4A1 IFITM1 FCGR2B CCDC88C CEBPD EPAS1 CPQ CC2D2A CRYBG1 CCNF DYNLL1 CFDP1 CYTH3 CISD1 CNIH1 CDC16 EIF4A2 CFLAR CENPE DHRS12 RNF10 CCDC12 CKAP4 CLTB DAXX CHCHD3 DEK CD9 DENND2D CHD7 DDHD2 CDCA3 DRAXIN CHEK2 CNTD1 CIDEB FOXJ1 DCTD CITED2 CSNK1E CETN2 CHD3 CLPTM1L NKX2-5 DESI1 CRTC3 COPS3 CASP2 CKB CTSO DNM3 SF3B1 CAMK1D CDKN2C DAP ENTPD7 COMMD3 EEF2 COL6A2 CRY1 CRLF3 EGLN3 FAF2 CUL1 C9orf85 CNOT4 DDX28 CPNE3 FAM111B CTNNA1 DNAJC4 CRYGS DDX6 CXCL3 CGAS DNAJA1 CLDN12 COQ10B GBP5 CSRNP1 DDRGK1 EXOSC5 CTNNBIP1 CINP CHMP4B DSN1 CLDN1 CLPTM1 CD93 DHX29 DLC1 GAS1 MEIOC DPYSL4 CTSH HS2ST1 CCT8 FIGNL1 DVL2 CHKA CD2 CHCHD6 FLCN CEP152 EPS15L1 COA6 DNPH1 COL9A2 CLN6 CD81 DDX24 EPM2AIP1 DHCR24 CYB5A DUSP6 CNOT6L CGGBP1 LILRB3 MICAL2 EPS8 CNTRL CHPT1 FBXO28 EIF4E DGKD COX20 FAM117B CAMSAP2 CSF2RA CFL1 CSRNP2 CEBPG CEP83 CBX5 PTGS2 CAMK2D SNPH DOLPP1 GPR174 FKBP2 RPL26L1 CMPK1 CXorf38 CD72 CLEC4E CNPPD1 PRKAR2B CENPS COA7 CHST2 CTSF DYRK1A FANCC IFT38 EMD RNF113A DNLZ FOXP4 CHCHD7 CEPT1 CD109 DMAC1 FPGS COL6A1 CTRC CCNI PDZD7 DDIT3 CELA1 CTPS1 MUS81 CLSPN CYP2E1 ELL2 FGF9 CMPK2 HK3 CEP57 CEP104 GATA3 EOMES CD8B CSF1 CWC22 COX5A DEDD2 EHMT2 HOOK3 COQ5 DENND4A CDC42EP3 KRTCAP2 CPVL CBFB CHD8 DTYMK CSPP1 CCT4 INSIG1 DTX3 FOXO1 CPOX CNPY2 FAM229B CLASP1 EML6 CXCR5 BCS1L CLNK D2HGDH COQ10A KLHL21 COX7A2L CD28 EIF3E DBN1 CERK CKAP2 CLIC5 BRI3 CHM EIF4H FHOD1 CNNM4 CLNS1A CKAP5 COLGALT1 ERICH1 EEFSEC CNTLN CSNK2B DOHH CHN2 CD58 DNAJB6 DUSP8 DLAT DCK CS KCNJ14 CRELD1 FBXL18 CHUK DAB2 CDC7 DHPS CISD3 CHRNG CENPN CXCL2 DCUN1D5 EGR1 CRTC2 BTAF1 CDC45 CD6 CKLF CSNK1G2 EPB42 ENTPD1 EIF2S2 EAF1 EFHC2 CCDC39 CIP2A CHML CENPF CLEC11A CTSK COG4 INSR CEP55 DDX49 NPHP4 LZTS1 CENPQ CRK CMKLR1 DHX15 ELOVL5 ECE1 CRAT CIPC COMT DDX50 GPRIN3 FEM1C CELF1 CCDC93 GRIPAP1 CDIPT EIF3G EHD1 CTSA EMC7 CXXC5 GAMT CD302 CDC42BPB CD86 CPSF2 CD99 EIF4EBP1 CASP4 KCTD21 CDK11A ECPAS DTD2 CNPY3 SLC67A1 DTX1 CHMP5 CD44 COG6 CTSZ COX4I1 DUSP1 CLK1 DNAJB9 COPS4 CCR10 GLB1L CSE1L CMSS1 CX3CR1 CUL3 CLTA CLTC C2CD3 CHD6 DERA CPD CNN3 IL2 CCR2 CORO1C DRAM2 COL18A1 CXCR2 DDX18 DAPP1 DSE CHTF18 DNAJA3 ETHE1 CREBBP CLN8 CNOT2 FGGY CYP51A1 CH25H CMTM3 COX6A1 CC2D1B CD247 CD79B DDHD1 CRCP DNAJC6 EAF2 CYSLTR1 CSAD RAB2B GAB2 CD1D CBR3 CEP70 CEP41 DHX35 GALK2 DNAJC3 CYBA EEF1D CHD4 DYNLT1 CLIC4 CXCR4 DDX5 DYNC2H1 DYM CKAP2L CKS2 FOXB1 COQ7 CUTC EHHADH CNEP1R1 FAAH CHPF2 CNOT3 CIAO1 ERC1 EED EME2 DCP2
Column: BLOODA_ADV-2025-015894-mmc3.xlsx-Gene_Sets-Unnamed_32

Paper: PMC12305223 (part 4 of 27)
